Gene lists read by software from the paper's tables and supplementary files (Rummagene). Names were converted to human gene symbols, whatever the organism studied; row order is not kept.

Genes (52): ARFGEF1, ARMC1, ATAD2, ATP13A3, ATP6V1C1, AZIN1, BLTP3A, CFAP418, CPNE3, DCAF13, DERL1, DPY19L4, EMSY, ESRP1, FAM91A1, LYPLA1, MAL2, MTDH, MTFR1, NBN, NCOA2, NUDCD1, OTUD6B, PEX2, PHF20L1, PTK2, RAD21, RB1CC1, RBM12B, RRM2B, SMARCC1, STAU2, TAF2, TRIQK, TYW2, UBE2W, UBN1, UBR5, UBXN2B, UTP23, VCPIP1, VIRMA, WASHC5, WWP1, XPOT, YTHDF3, ZBTB44, ZFAND1, ZHX1, ZNF146, ZNF420, ZNF623
Column: 11658_2024_616_MOESM2_ESM.docx-2-Genes

Paper: PMC11245840
